Paper: PMC9078431
Source: Rummagene, which extracts columns of genes from supplementary tables. Genes are given as human symbols even where the study used another organism, and not in the table's order.

Column: ijgm-15-4635.nxml--Gene_Markers
Caption: B cells. SKA3 in LUAD is positively related to NOS2 and PTGS2 in macrophages (**Table 2**)  Correlation Analysis Between SKA3 and Immune Cell Type Markers in TIMER DatabaseCD8ACD8BCD3ECD2CD19CD79AINOS (NOS2)IRF5COX2 (PTGS2)HLA-DQB1HLA-DRAHLA-DPA1BDCA-1 (CD1C)CD66b (CEACAM8)CD11b (ITGAM)CCR7
Genes (11): CCR7, CD2, CD79A, CD8A, HLA-DQB1, HLA-DPA1, CD3E, IRF5, HLA-DRA, CD19, CD8B
